Paper: PMC6126216
Source: Rummagene, which extracts columns of genes from supplementary tables. Genes are given as human symbols even where the study used another organism, and not in the table's order.

Column: ol-16-04-4418.nxml--Gene
Caption: Next, the top 19 genes were selected to analyze the functions associated with HMGB1 (**Table I**)  Top 19 genes co-expressed with HMGB1 in patients with HBVCDKN1BPCNACDK2CREB1CCNE2BIRC5NFKBIACCNA2YWHAQE2F1CREB3L4CDK4RB1TGFBR1E2F2SMAD4STAT4APAF1BAX
Genes (19): APAF1 BAX BIRC5 CCNA2 CCNE2 CDK2 CDK4 CDKN1B CREB1 CREB3L4 E2F1 E2F2 NFKBIA PCNA RB1 SMAD4 STAT4 TGFBR1 YWHAQ
